Source: Rummagene, which extracts columns of genes from supplementary tables. Genes are given as human symbols even where the study used another organism, and not in the table's order.

Genes (19): TMEM100 KCNJ8 ZNF292 TMEM86B ACTC1 EPC2 SAMD5 ADCY2 APOH NR1D1 SCN3B SEL1L3 NQO1 MRGPRX3 SMIM18 SNTB1 OR2W1 H1-0 TUBB2B
Column: 18_2023_4761_MOESM4_ESM.xlsx-IPA_Analyses_ready_molecules-Unnamed_2
Caption: Supplementary file4 (XLSX 1791 KB)

Paper: PMC10060325
